Paper: PMC13753672 (part 36 of 61)
Source: Rummagene, which extracts columns of genes from supplementary tables. Genes are given as human symbols even where the study used another organism, and not in the table's order.

Column: PTR-40-6154-s001.xlsx-Sheet1-Unnamed_102
Genes (2133): ZBTB2, AVPI1, LZIC, RPL7L1, CCL25, PLCG2, TNFSF9, CAMK4, THOC5, GARIN1B, EPS8, PDHB, PLCL1, RPP30, ZBTB48, PHF5A, LRRC47, AKAP14, CEP76, CDCA7, SLC37A2, MED10, HHIPL2, NFIL3, TMEM154, OLR1, SMG5, ZNG1A, CITED1, ITGAM, HMGA2, GTPBP10, SOCS3, TAGLN3, UMPS, NGF, CSRNP1, EFR3B, CYSTM1, TNFSF13B, UBL3, CHD1, USP18, PIGM, POU2F3, GCLC, EIF1, RAB20, PSMD2, CYP26B1, SCO1, RABGGTB, APOE, SLC10A3, TCN1, GSTA3, ALPK3, FERMT3, SLC16A6, TREML4, USP31, PRPH, DNASE1L3, SDCBP2, FIBIN, TYMP, TSKU, TRNT1, CDKL3, CASQ2, MAP3K15, TPD52L1, CD160, NEURL3, CHRNA2, ASB1, TMEM120A, KLF5, DNAJC6, ZWINT, CRY1, NTMT1, SCAF4, RRP8, HRH1, COPRS, COMMD2, ZXDA, NRXN2, DNAI7, SLC16A11, WDR38, IL4R, BSCL2, DAPK1, SLC39A4, H4C3, MYRFL, EIF6, FIBCD1, GSTA5, EEF1A2, FNDC7, TARBP1, SDAD1, HCCS, TEKT2, ANKRD66, MARCKSL1, DNAJA2, TBX3, SIRT1, NECTIN1, GSTA2, MTF1, LLPH, CIPC, TBKBP1, ENG, LRRC51, GDF15, FAM185A, WDR75, ANGPT2, TAF5L, SMOC1, TAF7L, ATP6V1F, NCBP2, FOXF2, SRSF7, TNFRSF21, CWF19L1, AP1S3, PSMA2, RPF1, UPB1, PIM1, RPS27L, NOP16, MED22, PRDX6, RANBP1, HSPA1B, ITPA, LRRC28, PROCR, PGP, LY6G6C, HECW2, ADGRF5, CTSW, IRF2BP2, KCNE2, EAF1, CHRNA5, CSTF1, DPH5, POR, SLC4A11, DUSP1, GPN2, MEGF10, MFSD6, CDK2AP2, LARP4, NCF2, RMP64, MMP13, OSGIN1, PRCC, ADM2, PARD6G, PRPF38A, MCTP2, AFP, CD93, MTLN, NGEF, KCNK2, DGAT2, PPP2R2C, USP39, PRR32, TOMM5, ECSIT, IL11, TOMM22, CDH17, ETV5, RETREG1, DHX37, ITIH4, CPLX1, COLEC11, PLEKHB2, RAG1, SH2D6, GPAT3, CFAP45, CELSR1, MYOM2, PTGES3, MASP2, PPP1R16B, ETF1, MRPL53, FOXRED1, PRKAB1, ACP5, SVOP, HSPA1A, E2F4, PRELID3B, CMTR2, PTPN22, TIMM23, JMY, SLC10A1, FBXW7, PPAN, FBXW10, PMM1, SPRR1A, TRMT6, EPHX4, SRPK1, TRPM2, TFB2M, KLK6, YAE1, POLE4, GPRC5A, ANKMY1, TSHZ1, ERCC1, SNRPB, DNPH1, AKAP3, NR1D1, ITPRID2, CDV3, PTPRJ, SLC25A5, PLEKHA6, ISG20L2, AGPAT5, IER2, PAPOLB, MED4, INSYN1, COBL, CDCA4, SACK1C, ANGPTL4, GLRX5, PPRC1, MED6, ANTXR2, SV2A, CHTOP, SLC5A6, CLPP, ACSBG1, VAPA, UTP4, MAB21L3, CCL2, ID3, SGMS2, BEND3, SLC39A10, FAR2, UBC, PTRH1, TATDN2, USH1C, GPRASP2, AXDND1, HTRA1, DNAJB4, ISLR2, AREG, ASB6, LYAR, GSTA4, ELP1, TOR1AIP2, MED28, LRP12, GCSH, LRRC4B, LARS2, NUP62CL, SPTY2D1, DR1, MRPL12, PES1, CCT5, TNFRSF10B, CRCP, HMOX1, MED27, TRPV3, HEATR1, DIS3, GEMIN6, GFM1, GNL3, ZBTB32, ZMYND19, DBNDD2, ALLC, FBXW9, EFHD1, BCL2L15, OPN1SW, BHLHA15, SDC4, FGF8, HMCN1, VGF, SORL1, RRN3, LPAR6, ZNRD2, IRAK1BP1, SLC35E4, GPR84, MRM3, SLC30A1, UTP25, ZFP37, STRAP, STK32A, RBM22, SLC66A2, DYRK4, KRTAP3-2, NUDT4, SLC4A8, MROH8, CLUH, HSPB1, NOCT, UCK1, TCOF1, CD300LB, GCNT2, GASK1B, MPLKIP, CD274, TEK, POLR2K, SPAG1, UPP1, TBCA, PTGDR2, MMP15, PTH2R, PA2G4, IVL, CCDC170, TAF7, CCL8, FETUB, AZIN1, POLR1B, LEF1, ATG16L1, TMA16, KLK9, CGNL1, NIFK, JUNB, ELOVL4, TOP3A, AQP8, CRKL, GDAP1L1, EXOSC1, DNMT3L, TMEM25, DKC1, CCT7, NIPAL1, VWCE, CALR3, PHAX, DDX31, SFN, CYTH4, POP7, LRRC69, BCAR3, AK1, ITGB7, ASB17, BNIP5, FYB1, TAL1, SFSWAP, IDH3A, CDKL4, RAB33A, DLG2, IFITM10, NLRC4, PTGES2, SPRY2, CFAP91, APRT, EN1, CPXM1, PCF11, MRPS18A, RPRD1A, PURB, ST14, MAOA, CD72, SHMT2, INO80E, C1QBP, NFE2L2, SLA, LSR, LRRC59, MYOM1, KLHDC4, GAL3ST1, EIF4A1, TRA2B, LPAR2, BTBD10, TMEM183A, MAPKAPK5, AAR2, NFYC, TUBA4A, LSM1, SLC5A1, GZMM, TBX2, CSTF3, TTLL3, GLA, SYT7, TTLL7, PON3, OSGIN2, ELAC2, TMPRSS12, RNASEK, PPP1R42, SLC39A7, GRPEL1, BPGM, RBM38, CAPN12, TRAF1, PNLIPRP2, PNN, POU2F2, ETV3, ORC2, ALOXE3, RRP12, SPRY4, GHRL, NHLH1, RBM47, LCAT, ERH, BPIFC, LEO1, NAV3, CFAP184, SOX4, SMN1, OSER1, LY96, COL23A1, LSMEM2, SPATA9, PWP1, NAA20, SLC23A3, RRP9, FEN1, DMBT1, RAN, TEX52, SYNPO2, PDE4B, P2RY6, MAP3K7, CD79A, MRPS30, TOMM7, NID2, PITPNC1, POMP, ASGR1, DLX4, SBSN, SLC25A26, RAB12, PLAUR, BDNF, NLRP6, KBTBD4, ESRP1, EMILIN2, MAFG, CX3CR1, TRMT61A, CDKN2AIP, PDE12, AMPD2, NUP153, DDX39A, MAK16, CBR3, LRRC39, PUSL1, NOA1, HSPE1, RELT, ODC1, PPIE, POLR3D, PDE4D, SYCE2, CACTIN, UTP15, KRT5, GIPC2, RBM8A, ZCCHC10, MTHFD2, TEN1, UTP3, PSMG3, CCNO, STON2, OSR2, REEP2, DDX21, KRT71, MTA2, EIF3B, EEF1AKMT3, NUDT5, TLCD2, TMPRSS2, SCO2, NOP56, AVIL, SEC61B, BLOC1S2, RBPJL, RHO, IL6, SAP30L, TTC27, SMIM24, DNTTIP2, CLN8, H3C2, ADIPOQ, SF3B4, CDK9, SFMBT1, GTF2F2, TMEM179, PLA2G12A, CHRM1, GCNT3, IL18RAP, CTSL, MAGEF1, SERPINA11, BOP1, RPL35A, MTUS2, CIMAP2, CCDC86, COL4A4, SNRPA1, BMP6, ITPRIP, TCIM, VMP1, SNRPB2, CTU2, OTOP1, CLBA1, TRPM3, DDX41, CHMP1B, DYRK3, RRP36, RNF4, CPLANE1, REV1, SMU1, PIM3, SF3B5, BZW2, HNRNPC, AFG2B, EID3, MRPL44, DYNAP, TOMT, DNER, PDZD2, S100A7A, MLLT11, DUSP4, MMD, DHX29, ANKRD33B, THOC6, TAF4B, ABCC2, H3C11, NIM1K, CDHR2, KRT6A, GPR157, CUZD1, CEP43, GSTO2, TECTA, OTUD6B, TSPAN2, GRM8, NNAT, MB, NUP93, IPPK, KCTD13, ARAP3, ATP2A3, WDR89, CCT8, RANGRF, MRPL47, CSF2, VWA3A, TOMM70, NOSTRIN, NCKAP1L, TMEM69, MEX3B, TAGAP, BRICD5, SLAMF9, DUSP12, COL9A3, KLHL42, CHCHD1, KCND3, SLC7A3, HSPH1, IL1A, EXPH5, ACTL7B, WFDC3, INTS13, IL36G, CCDC174, MKX, TIMM9, TMEM255A, ZFAND2A, ATP2A2, FNDC8, FAM184B, TRMT10A, QTRT1, ERCC2, HOXB2, TMEM240, SERPINB2, FASTKD4, SAMTOR, CAVIN4, ST6GALNAC2, FBL, QTRT2, KCNN1, LAMC2, GSR, PDCD6, AKAP5, SMIM26, H4C1, TTC1, LRP4, METTL6, GRPEL2, MID1IP1, KCNK10, CALCRL, MRI1, MRPL16, PTPMT1, SERP2, LAT, AP4S1, CCT3, FBXO33, PVR, TRPM6, PHGDH, SCAMP5, GP1BA, PTPRT, YTHDC1, GSTO1, SINHCAF, H2AJ, EAF2, PWP2, CLEC2L, RASGEF1B, PARL, DEPDC7, FSCN3, PLEKHM2, SERPINF2, GPT2, DHDH, PSMD5, MARVELD2, FKBP4, EBNA1BP2, NMNAT2, PPIH, WDR12, NR2C2AP, KSR2, RASGRP4, REST, MRPS2, RTCA, ZPR1, KRT86, HAMP, TTI2, P2RY2, UCK2, NOP9, TAF5, ENTPD1, TWNK, IRX5, NUP62, SLC16A13, GFER, FAM180A, PLA2R1, MAB21L1, SMYD1, HSPD1, PGLYRP4, GAR1, MRPL3, GATA4, FAM221B, NFKBID, KLB, VPS36, DHX33, GLUL, ANAPC7, PHF23, AVEN, SPRR2B, PECAM1, NOM1, PREP, MYO5C, SLC1A1, CRABP2, NOP14, TXN2, TXNDC2, NACAD, RARS1, KANSL2, THBD, ELAVL1, ACKR5, SCD5, LIN9, ESD, CADM4, DENND5B, RSL1D1, TMEM40, BFSP2, TAF1A, TBPL1, TXNL4A, TMEM232, GPATCH4, PARVG, SLC1A7, DCAF10, AMHR2, PDCD2L, EIF2B1, ERP27, RBM19, KRR1, PAG1, POLE3, DPYSL5, BRF2, CRX, NR4A3, ARID5A, SLURP2, VPS11, PRPF4, SQSTM1, MIER3, MYBL1, GTF2E1, DNAH6, NR4A1, LY6G5B, TOP1, COQ10B, MLX, NLRC3, PSMG4, SERPINE1, ETV2, GRK1, NOL10, ATP9A, CTDP1, RPUSD2, CD247, ZFP36, CFAP70, PSMC2, EIF2S1, TTLL9, YTHDF2, EGR1, STPG3, SLC2A5, TMEM63C, PIGW, RASSF6, IMP4, ADORA2B, PFDN4, LMLN, TEDC2, RBMXL1, GPRIN2, HGH1, LETM1, TMBIM4, CATSPERD, ADSS1, MAFF, DOK7, MMP24, MRPL20, UBQLN4, THRB, AQP9, TRMT44, NGRN, TMED9, PPCS, ABCC1, CCNE2, TSR1, PRDX1, FTL, MCRIP2, THAP1, WDR3, GPR50, EIF1AD, MAT2A, MEP1A, TM6SF2, DBF4, ALG3, TNFRSF4, PHLDA1, EIF4A3, BEST2, PDRG1, TIGIT, INAFM2, H3C15, REM2, WDR46, JOSD1, NMD3, CCDC137, RAB3B, CCDC181, NOP2, XPOT, BYSL, EMC6, SOAT2, ZXDC, BTG2, UQCRQ, NOL6, H3C6, RBM15, STOML3, MAP2K3, FCF1, POLR2F, POLR2I, WRAP53, NPHS1, DUSP5, POLR2G, FLRT3, MTRF1L, CSF2RB, SYNGR3, CNTF, BLZF1, ALS2CL, HAL, EMILIN3, POM121, SLC22A23, ABCC12, CRYBA4, SRFBP1, LTO1, INPP5D, UHMK1, EFNB3, SMAD7, CLDN15, DDX39B, RSPO2, BUB3, ZBTB11, TFPI2, MRPL43, IVNS1ABP, NUP43, IHH, LRRC14B, ENC1, PLEKHA3, GOLM2, EXTL1, MCF2L, TNNT2, ST6GALNAC4, IFRD1, MED8, COX10, UCN2, USPL1, SDE2, CAT, AHSA1, PODXL, FGFBP1, PJA1, NEK10, NGDN, WDR74, KTI12, EMC7, PFKFB4, CYB5A, VMA22, SF3A3, DRC9, EDA2R, CYP1A1, RPS16, COL12A1, RASGRP2, AGGF1, MTBP, CEBPB, NDUFAF2, PIWIL2, GOT1, TMEM128, MNMIP1, AIMP2, TFIP11, SLC35F1, FMR1NB, TIMM10, CEBPZ, CASS4, ELAVL3, SLC35D1, SCG2, GJA1, CGAS, TIMP1, KLF10, LRRC36, NUP210L, XPO5, MED18, CFAP251, P2RX7, TMOD4, MAP7, ZBTB39, MED26, TFRC, CRNKL1, DNAJA3, PRKAA2, UBE2F, NOB1, RSPH6A, PABPC1L, SPX, NPLOC4, ZDHHC15, FER1L6, SKP2, ARRDC3, ITK, UBE2R2, PUM3, TADA2B, GPC1, TYW5, PRAG1, TMEM130, ESRRB, ARMC7, SLC39A6, GRHL1, QRSL1, ATP8B4, CASKIN1, TAF1D, SLC40A1, MAGEB2, PPP1R8, FASTKD3, PKNOX1, GEM, HSPA5, IDI2, NAGPA, DRP2, LIX1, JADE3, CYCS, NOC4L, IL17C, ASF1A, NPC1L1, RNF151, SLC27A6, FMNL1, HSH2D, ATP6V1G2, MAIP1, ZBED5, ICA1, EPHX3, SLC16A10, SLC5A8, USP36, DRC1, CXCL1, APLNR, AMD1, TIGAR, ETV4, NQO1, PLB1, CABP4, ZDBF2, DDX52, SNRPE, DENR, ATIC, U2AF1, CITED2, DNAJB1, MYOM3, OXT, MPHOSPH6, NDUFA1, MAP3K20, PLOD2, ESPNL, RRAGA, SIX4, KCNB1, ATP2A1, CYTIP, CPM, TFCP2L1, DBR1, MSMP, CHPF, GREM2, TNFAIP3, STC2, PLAGL1, CCIN, USP13, SHMT1, DNTT, CUL9, SNRPD3, CD300A, NCBP1, GARIN5B, POLR1E, CCDC24, THUMPD1, TOM1L1, RHEBL1, TEX10, TCFL5, MMP10, INHBA, TTN, TSC22D1, PSMC4, CLDN11, CCDC116, ACSL6, ARL5C, YARS1, SLC3A1, TRAF6, MAFK, CCL7, SCIN, GABRR2, CMSS1, EXOC3L2, HAPLN3, SKIL, IL33R, CPNE5, ACTA1, CXCL2, DGKE, IL1R2, LHFPL5, PPAT, SURF6, PROCA1, COPS7B, INO80C, GSTA1, DUSP8, PSMG2, RIOX1, CACYBP, RCAN1, CDO1, DOC2A, EDARADD, TNNI1, ARHGEF33, KLF4, BICD1, RND1, CLDN12, ARIH2, LRRC24, NPM2, DNAJC9, KLF11, PDGFA, TOPORS, HOMER1, PPP1R10, PNO1, FOXC2, GPS1, HSP90AA1, MCFD2, INTS12, RBM28, ZSCAN25, FLVCR1, TBC1D2, DDX18, HYOU1, TMEM202, CHCHD2, DDX47, MMP3, HPX, TICAM2, GPN1, EIF3D, RNPC3, RNF225, DCTPP1, WDR5, EHD1, DCAF13, EXOSC2, GDPD1, NOL8, DCTD, ATG101, RPS6KL1, DLL3, MPPED1, MTCL1, PPP1R15A, MFSD2A, PRDM14, ZFP64, GADD45G, AFG3L2, ITGA7, KLHL21, UFSP1, CNBD2, USP2, UTP23, PSME3, GCH1, CTRL, PDCD7, COPS8, WDR70, CIMIP2B, CSNK2A2IP, YARS2, PLS1, POLR1C, ZC3H12D, MYC, SYT14, MYT1, ATF6, FAT2, HK2, ARL5B, PLCD4, LSM7, EIF3C, INKA1, NARS1, ORC1, CCDC81, FASTKD2, TUBB3, FGFR4, API5, DUSP7, LTBP1, MYD88, PCOLCE2, ADCY3, NFE2L3, PCGF6, NLE1, NME1, DPH2, CCRL2, GTF2H1, TNFRSF12A, MAMLD1, HMGXB3, DHPS, UBE2E1, PSRC1, IER5, LSMEM1, LACTB, GJB3, OSTN, METTL25, LBHD1, LRIT3, BCL10, DYNC1LI1, SELPLG, SLCO2A1, MRPS28, TMEM126A, PPIL1, H1-5, DFFB, MYLK3, REXO4, GAL3ST2, ELFN1, THEMIS2, ATP6V0B, GPR156, TRIM71, FGF17, BNIPL, CERS3, UQCR10, PYGM, ZNF568, TOMM20, DUSP6, SLC7A6OS, MC1R, IRX2, NYX, GRB10, PTGS2, ADRM1, RAB44, NUP54, C1QTNF12, PPP1R1C, ZFC3H1, KRT16, HPDL, ASGR2, COX11, TMEM95, DCP1A, IER3, SLC7A11, H3C10, PHOSPHO1, SENP3, GALNT16, DHX38, NUTM1, TMEM11, DNAJC15, PRMT6, NAA50, PSMA5, CHKA, ATAD3A, CCL20, MRPS7, NOC3L, SAT1, GNB1L, NDUFAF4, ITGA10, RGN, ANAPC15, REPIN1, NOXRED1, TMEM132B, HFM1, SORT1, MYO1G, PUS7L, AASDHPPT, EGR3, SLC22A4, RHOF, TUB, YBEY, CCDC125, KRT9, CDR2, EEF1AKMT4, TFAP4, MPHOSPH10, SEC13, SPON1, SEPTIN1, SNW1, SLC29A2, LRRFIP1, PLET1, PKHD1L1, UTP20, ATF3, POP1, PLIN2, RWDD4, DHX8, FASLG, RBMX2, ELOA, RSAD2, NIP7, CSNK2A2, TGS1, ID1, LRP2, BEX2, LYSET, RGS16, RNMT, MTMR10, RDH13, OBI1, DTX1, USP38, SAP30, ITGA8, C4B, MRPS31, PFDN2, EED, MYBBP1A, H3C13, SLC16A1, SRD5A2, CCDC124, SRCIN1, PSMB7, GADL1, MRPS26, SLC25A25, SOHLH2, ARL4C, MYOC, TMEM248, GTF2H5, HSPA14, GRAMD1C, ERICH1, PSMD6, MTRR, CCNJ, GML, KCNJ14, KRT17, RAPGEF5, NOMO1, CCT6A, TENT5A, SMIM3, SYF2, PLP1, SLC35B1, UBAP1, DOCK3, H4C8, BTBD18, AEN, BAZ1A, RBM48, TAF1C, SLC12A8, ATG9B, WFIKKN2, RRS1, NDUFB6, TRIM66, TOMM40, CPOX, BAX, LARP1B, IL12RB1, SCG5, TM4SF1, PTCD3, TMEM236, CFAP53, NSUN2, IL18R1, MSS51, PIP5K1A, UTP18, LSG1, ATP6V1H, SYDE2, PRRG4, ADGRA1, PSMB5, TGDS, BLOC1S4, TOMM34, LGR6, SET, OIT3, GARIN1A, NOL11, ADCY7, DNAJC11, ERLIN1, PRAM1, UTP14A, CHCHD4, MTTP, RCC1, SPI1, PRPF3, AATF, PLK3, EPB41, MMP12, GPD1, NUFIP1, MANBAL, FTSJ3, SLC1A2, DPP7, SPTBN4, DUSP10, PPA1, MRPL46, KIN, ACRBP, FOSL1, AHRR, AMPD1, GLIPR1, TGM1, REEP6, FANK1, FHL1, TBX20, KCNMA1, TRAIP, MCM2, PDZK1, KCTD19, ZBTB38, S100A3, MSH3, YRDC, AKIRIN1, PPP2CB, DNAAF2, GPATCH3, KCMF1, AGBL2, TIMM29, GET3, RNPS1, SNCG, NKIRAS1, SPP1, WDR43, GSPT1, DNAJB13, PGD, TGIF1, CXXC1, PSPH, VPS37B, PKD2L2, YTHDF1, FOXD4, GRWD1, FAM171B, ALDH8A1, PRMT1, SNX8, NKRF, TDRD12, MKRN3, DSP, WFIKKN1, AFG2A, SNRPG, BAMBI, SAC3D1, MTHFD1, NR1I3, KLF16, TXN, NECTIN4, ESAM, DENND2D, SRM, ATP5MC1, PRKG2, BPNT1, AK2, ZBTB10, CPNE9, GNE, SNRPD2, TALDO1, AK6, ELMO1, CCR7, S100A5, IRX3, RAP1GAP, VMA12, RECQL4, THEM5, SSTR5, EXOSC4, HBEGF, BAALC, NUAK2, UNC45A, LIF, SLC7A14, CD53, POLR2D, RND3, DDN, ALYREF, ID2, NOC2L, MARCHF4, PTP4A1, TTC9, H4C4, BLVRB, SKOR1, NKAPD1, SGCA, DMAP1, POLR3A, SHB, PRDM4, ZC3H8, LY6K, TMPRSS7, CDIPT, HNRNPAB, RPS19BP1, PSMC5, EEF1E1, CD68, ADH1A, VIL1, GP5, DUSP3, FUBP1, PLA2G4A, HTATIP2, SEC14L5, GNRH1, GPR45, KRT14, YKT6, ATP6V1B2, TXNRD1, PRRT3, SLC25A33, KPNA1, SLC20A1, MXD1, IQUB, EPGN, PRTG, RASGRF2, SERINC4, L3MBTL1, DLX2, KNOP1, KCNN4, L3MBTL2, NSUN5, CAMSAP3, KRT10, SGPL1, RRP15, ALPI, EIF2B2, MRGBP, SELP, SOCS7, HSF5, ZIK1, NOL12, MED31, UTP11, DHFR, WNK3, SYTL1, ABCA12, FOS, PDCL, HDC, LAD1, PADI2, MB21D2, CLDN6, CCDC13, PLCH2, ATOX1, DDX24, GDF9, ORC6, SIAH2, OVGP1, B4GALT1, WDR77, TIGD3, RPGRIP1, RCL1, SCN11A, RNF128, LRRC71, CNBP, POLR2L, CYP2U1, PHB1, TBL3, BCCIP, LTV1, NELL2, ARHGEF4, LAMP3, ZCCHC3, MAGOH, IL20RB, MAX, LVRN, TBC1D10C, AIG1, BTG3, EDN1, CMA1, DUSP9, CDC34, ARHGEF6, POLR2E, RUVBL2, MRPS34, SMNDC1, SIN3B, SLC17A8, RUMY1, TSPAN33, RPA2, PDCD5, PCNA, UBE3D, BCAT1, FGF21, CPT1B, NIF3L1, EIF4E, EGR2, PANX1, GPR132, GTSE1, ABTB2, ERCC8, TXNL1, HMGA1, WDR73, PNPLA1, SLC6A4, NXT1, PPARG, EXOSC9, METTL16, SLPI, HSPBAP1, FHDC1, MCTS2, PPEF2, MYZAP, DDIAS, IMPG2, NAF1, MARCHF10, ASB4, CLNS1A, EEIG1, BAAT, CBS, ALDOC, LAT2, LRRC41, CAMK2B, CCN2, ATP8B3, KCNH2, EFCAB6, PINX1, MPZL3, POLR2J, ZC3HC1, GAREM2, PCBP1, DND1, SLC6A19, PHOSPHO2, PDLIM1, DCUN1D5, PLA2G4C, TMEM171, CSTB, TSEN54, PPP1R14B, LAMC3, FGF18, PSMB3, ABI3, MTFR1L, GCLM, CTH, STMN4, RAMP3, GDNF, CCDC117, EPHA2, DDIT4, DDX20, MRPS6, VEGFA, TIMM17A, GNG3, CDKN1A, TSLP, MRPS18B, AKAP6, CCN1, CNKSR1, ASPRV1, EIF1B, XPO1, SNRNP40, TGM3, TEX30, PPFIA4, RBBP6, SGK1, NOLC1, GEMIN5, RSL24D1, CLP1, AARS1, MCM3, RANGAP1, VWA5B2, ZNF750, SLC6A9, MRPL13, SNRPD1, ABCC4, MUC13, DNAI2, ABT1, DNAJC12, GRIN3A, DNAJC2, MMRN2, PUS1, MREG, FOSB, H2BC12, OMP, MAP3K13, PLCXD1, BTLA, FRAT2, ARHGAP30, MYO16, KRT8, RNF183, SERPINC1, PLLP, CD63, TINCR, ICAM1, PLK2, NECAB2, P2RX5, CNGA3, CMYA5, ELP5, METTL13, DUSP2, PSMB6, RPL36AL, TRMT61B, LHX9, HARS1, CDCP1, PGAM2, BROX, TIPARP, CDH4, CSRNP2, POP4, MAGEB3, NECAP1, GNL2, ST8SIA5, LCP1, TCF23, UNG, NHP2, SETD6, SERPINA9, PLEKHG1, TRIM36, GBE1, SNU13, MRTO4, NFYB, EGFR, ARHGAP22, TFPT, NME2, SAXO4, L1CAM, MSH4, STAR, MCM10, RBM17, ATP13A4, SPOCK2, WDR55, NPPB, NPM3, ILRUN, ABCF2, CIAPIN1, PAK1IP1, HIVEP2, TNS4, GFPT2, PLCXD2, CAMKV, ATP23, HES1, CCNT1, JMJD6, TM2D3, RUVBL1, FGF6, ALKBH4, SLC5A5, SDK2, EIF5A, SESN2, PYCR2, NRIP2, HOATZ, FRAS1, PLPBP, ETS2, SLC19A2, OASL, ACTL6A, KBTBD8, PIP4K2C, GADD45A, SLC25A44, MDM2, ATG14, RIPK4, FITM2, TENT5C, SPNS1, THSD1, CXCL10, HSPB8, BRIX1, BUD23, NLRP3, MBOAT2, SAG, TRMT10C, MON1A, SLCO4A1, KCNJ12, PAQR3, PELO, VWF, KRT76, CRISPLD2, BBLN, RRH, ORAI2, FOSL2, MYO18B, RAB40C, GTPBP4, POLR2H, SCML4, NABP1, THRSP, ITGB6, TMEM185B, SNX20, DPM1, URB1, ECM2, PPP5C, CIART, SNX22, PRKRIP1, AOC2, GFI1B, HLX, CCNL1, U2AF2, NLK, DLGAP1, PRPF31, CD80, HAVCR2, ADHFE1, TRA2A, MYO1H, TRMO, MRPL22, NOP10, NOP58, SYN3, FAM110C, ADAM22, MAPKAPK2, DCLRE1B, LCE1F, MARCHF1, NCF1, SLC8A2, PIDD1, SHD, SACK1E, UPK1A, FLCN, FAM169A, H2AC8, LCOR, RNF25, B4GALNT3, XK, CILP2, LCP2, TMEM91, VCF1, YAF2, GRHL2, ZNHIT6, HILPDA, COIL, RFXAP, SF3B6, MANBA, ERO1B, ALKBH1, MGAM, PPM1G, BUD31, APEX1, MUCL3, SNIP1, NUP50, CCDC71L, DHX15, COL2A1, USP50, DNAJB9, RBM18, NOL9, COL14A1, TNFSF18, BRPF1, EPM2A, STOX2, EMB, RCSD1, DDX51, FIZ1, NUDCD2, STEAP1, DMKN, GTF3C4, OTOG, HTR2A, CCDC32, KHDC4, PYCR3, PRR7, ARF6, IL17F, RTL10, SEC23B, FOXN1, NDUFA2, CBFB, CASTOR1, MPP4, THUMPD3, NMB, SLC3A2, CCDC148, LONRF1, PPARGC1B, TMEM158, CDK5R1, PTGER4, SMG8, UQCC1, WDR36, ITGB2, MRPL45, PAPPA, CSF3, EREG, NT5DC3, STOM, METRNL, FARSA, POLR1H, BTG1, SURF2, GNA13, ADAM21, NGB, SQOR, CCNE1, ATP8A2, LPCAT2, TSPAN12

Column: PTR-40-6154-s001.xlsx-Sheet1-Unnamed_105
Genes (1591): VIL1, ATRX, LRRC46, ONECUT2, TMEM132B, PGGT1B, CENPE, ATOSB, ROCK2, AFAP1L2, CCDC148, RAB3D, ZFC3H1, XIAP, BCL11B, APPL1, PHF1, VCAN, UNC13B, PDCD4, LYSMD3, MEIS2, GBP2, PRSS22, AXDND1, KATNAL2, FES, SFRP2, CLK4, ZFHX4, PHEX, RALGDS, WDR6, SV2A, ACRBP, PSD4, FBXO32, GRB10, EPHB6, KCND1, SH3RF3, YTHDF3, CCDC8, NOTCH1, TMEM106B, UPK3B, REP15, PAQR8, STAG2, DGLUCY, SULT1A1, CLMP, AZIN2, PROKR1, HSPA12A, KAT6B, FHL2, PLXDC1, TNS2, PTBP2, IL1RN, CCDC92B, PITPNM3, KCTD21, PMVK, GABRE, KIRREL3, TBX15, EIF2AK2, KANSL1L, OAS2, IMPG2, ATP2B4, PCDHGA10, COL28A1, SOX9, ARHGAP32, RFX3, SELENOP, ZFP37, CFP, LBP, IMPACT, GPSM3, MMAB, LCAT, MIGA1, FASN, ARSJ, PDGFRB, PSMB9, SESN3, CWF19L2, ACSL3, HERC3, PNISR, SEPTIN4, ATXN1, RHO, PEAR1, ABCA1, UGCG, GHR, FNDC8, MTSS1, RALGPS1, KIF5A, ZC3H7A, ZAN, BCLAF1, SMC6, PSD3, SPHK1, CELF2, STXBP5, VEGFC, PREX2, STEAP3, BDP1, S1PR3, GRK4, RDH11, IP6K3, RAB30, CKAP5, EEIG2, GRAMD1C, TCF4, EPM2AIP1, GPRIN3, KNL1, NTN1, IFT80, RALGAPA1, MX1, BCORL1, HMGCS1, ADAMTS10, ADAM33, LENG8, STAT1, NEB, OTOP1, SEMA4D, LDLR, MFAP3L, ADAMTS6, LARS2, EGFR, NWD1, PRELP, DOCK11, SKIDA1, SEMA3F, CSPG5, TM7SF2, PNN, PTN, MUC1, CLU, CEP295NL, CKLF, MPP4, FLRT2, GLS, MICU3, PHIP, ARMC2, TCAF2, P4HA3, YPEL1, MT-ATP8, SPATA1, PCDHGB7, TMEM198, ZCCHC7, ACSS2, GLT8D2, DPT, NSDHL, TM6SF2, MT-ND4L, DDX60, PALLD, SLAMF8, PCDHGA9, FKBP14, YES1, RP2, MOSPD3, TTLL6, MATR3, RPGRIP1L, CELF5, ABHD3, ENPP2, MYADM, ITGA11, STAP2, UBE3A, FADS2, ACACB, MYO9A, CCDC66, SMARCA1, MMP9, PRUNE2, KAT2B, FNIP1, SEMA4A, BST1, PCDH7, SPTBN1, MSANTD1, NHERF2, ANKRD35, GGT7, TASOR, B3GNT9, IGFBP6, TGM2, ABCA9, TPMT, EMC9, NBEAL1, IFIT1, CDON, CD33, JAM2, GDPD2, TET2, TINCR, CEP170, ATP6V1G2, PLAT, IRGM, PXDN, PPFIA4, GOLGB1, KALRN, TMEM67, SEC24D, LGALS9, SORBS3, ARHGAP26, YME1L1, ADAMTS5, TIPE1, PPL, LMCD1, SORL1, ECM2, HMGCR, MAPT, CCDC141, TRMU, LNX1, CACNB2, COQ8A, GPR153, TMEM191C, NUP210L, RFX7, ADGB, ATG9B, IFI44, EPOR, ZHX1, NREP, TMEM184C, CHM, PPIG, MT-ND2, PCDHGB2, SVEP1, DENND3, CIP2A, KIF5C, SSBP3, ELOVL6, GULP1, H3C15, H2BC8, TNFAIP6, MAP1B, PEG3, FGF6, ULK4, FMOD, TSPAN32, ASAP3, TCP11X2, CREBRF, ADAM22, DHCR24, PGGHG, STAT2, FUT7, MYLIP, KMT2A, AMHR2, SORCS1, ZC3H6, NHS, RGS17, NRIP2, CSRP2, LETM2, DCN, H2AC25, FBXL22, TTC3, SDCCAG8, PIPOX, KLHDC8B, IL1RAP, LAMB2, FGF23, CP, AOC3, NEXN, NPR3, S100A7A, TRPV2, ZFHX2, LSP1, FPGT, FAT4, VCL, MSS51, PLD3, MX2, ECE2, SIX5, SCAPER, NLGN2, PDGFRL, NDRG4, MT-ND3, PAPOLB, TSGA10, MANEA, ACAT2, NR1D1, SEMA7A, PIM2, SH2D3C, TRIM43B, PCDHGB1, RBMX, YPEL4, MGA, HSD17B7, GPR75, TEKT2, PERM1, PDE8A, PRR33, LAMA4, ALOX5AP, BRDT, ANGPT4, STX1B, CHMP4C, CCDC138, SLC12A2, UBE2L6, TRIM7, THSD4, MAP1A, THOC2, SLFN5, SPOCD1, PNRC1, NAT2, NR2F6, GNAI2, DNM3, PCDHGA3, ESCO1, TLCD3B, PLEKHA6, PTH2R, CENPC, CDKN2C, GJA5, RDH10, JPH2, JARID2, METTL27, UBD, AKAP12, CFAP43, NKTR, ARRDC1, CLVS1, ADD2, MXD4, DCHS2, ZHX3, COL4A6, CCDC17, BRAF, FAM117A, ZBED6, PANK3, LAMB3, AMPD1, MTO1, XRRA1, CDO1, SWT1, CACNA1A, SC5D, STRA6, PALS1, SP100, TMEM14A, CREB1, ARRDC4, DPY19L4, TM6SF1, PRKCA, CROCC2, P2RX7, PARP16, LMOD1, PLTP, TNFSF13B, GPR173, H4C4, ADAM32, CSAD, CEP70, UTRN, SRPX2, ADAM11, SLC18A2, S100A1, GLRX, NUCB2, PCMTD2, PCDHB13, SETD2, MAGI3, BRCA2, GFRA2, PCYT2, DDI2, ARHGEF15, PPP1R3C, H2BC4, COL3A1, PPP2R3A, HOXA3, NHSL2, ARID4B, TRPV4, H2BC6, EMC2, CNN2, SCN2A, C1QTNF12, USP35, SNX32, RPS6KB1, LIMS2, TGFBR3L, TRNP1, PWWP3B, MYL4, INHA, FDFT1, LRRC4C, JMJD1C, SETBP1, LRRC55, KIF18A, TCF7L1, GEM, PIBF1, SPRED3, TRPV1, TMEM44, LPIN1, LZTFL1, MED13, SYNC, GPC3, CORO2B, WNT10B, INSIG1, SAMTOR, INPP1, MINDY2, KCNAB1, NCOA7, NOVA2, MVD, SLC15A3, HINT3, DTX3L, PPP1R13B, PMP22, MSRB2, USP2, SMC4, MT-ATP6, PRPF39, ASCC3, GPR17, HTRA3, CYTIP, CLDN19, GAS7, DZIP3, TNMD, CDH17, RLF, H4C14, NEGR1, BTBD6, USP34, FAM114A1, MCAM, SPAG6, ATP7B, TLR2, ARHGAP31, PRCD, SCRN1, DHX58, SYT12, CSPP1, RSRC2, H3C4, LRCH2, GALE, GGT6, ZFYVE16, TCEA3, WRN, CLOCK, TBXA2R, SYNPO, SCML4, TGFB1I1, AGBL3, THSD1, TFPI, MTCP1, IDH1, MTERF2, ODR4, KIF20B, ECEL1, SNAP23, SMARCAD1, FAM227A, GALNT15, DIPK1A, MSRB3, CHML, DGKA, APOL6, CYP2S1, DAG1, GLP2R, CDC42EP2, SPATA2L, TRIM29, CASTOR2, HACD4, ZFP14, GJC2, ANKRD37, STMN4, MEGF6, PARP9, SHROOM3, UCN2, TNFRSF14, AHR, CNTLN, SACS, LIFR, SFMBT2, S100A13, GPR146, HVCN1, CPED1, LSS, RBM20, ADGRG6, RNF141, TESMIN, TNIP1, S100G, TNFSF13, USP18, COL27A1, IFIT3, EDNRA, SH3BGRL, TNFRSF18, ADHFE1, PLCB4, EBF1, MT-ND1, JUP, VCAM1, KTN1, AACS, PTPN4, CBX7, BTBD8, COL12A1, HECTD2, RSPO2, GRPR, KRT15, PRKX, SCAI, H2AC8, ABHD18, NCALD, MEDAG, RAB36, SLC7A3, TMEM278, HOXD3, ANK3, LRP2BP, N4BP2, GPBP1, SLC15A2, ZBTB1, BRWD3, SPARC, GLIPR1, FGFBP1, MYL9, H2AC6, TMEM263, BAZ2B, TBC1D32, RICTOR, MYLK3, AGAP2, ZBTB37, ABI3BP, TTYH1, ATP1B2, H1-4, IL6R, CLN3, WDR72, ACTA2, EPHB3, PXMP4, SEC62, PLEKHH2, GADD45B, MFAP5, TGFBR2, SP3, ANG, ANGPT1, GAS2, LYPD6B, ADCY1, SLC39A13, THSD7A, GNA14, MAPK8IP1, FAM107A, SERTAD3, COMP, MFSD2B, RTL1, ARHGAP5, UBN2, PLEKHG2, WFDC12, AKAP11, PAK1, CDKN1B, GPR162, RORC, SOD3, PRRG1, RBMS3, OGN, BMPR2, SUSD1, STARD4, RASSF4, CD248, CEP295, AKAP9, FAM43A, HSPA2, EPAS1, NPY1R, ODF2L, COL11A1, HAS1, B3GNT8, MGLL, IKZF2, KDM7A, TMEM170A, FHOD3, HERC6, MAP2K6, PROX2, ZC3H12B, SLC7A7, ASAH2, LRRIQ3, ZMYM2, CDC42EP5, PCDHB16, IL33R, ASH1L, LAT2, USP9X, ANKRD12, ADAMTS7, KRT13, TAB3, COL2A1, RESF1, GAB3, FILIP1L, XK, CTSO, CHIC1, ITGB3, OCIAD2, PRRX1, SMIM40, ANO1, PCDHGC5, CABYR, DLC1, HAS2, BNC2, CISH, TREM2, MARCKS, EXD1, GPR157, CENPF, TST, PAPPA2, CAV1, PILRA, GSTT1, RAB27B, LPP, TLR6, CLCN6, CELF3, SOHLH2, KLHL33, AFF3, SPATS1, TASOR2, HSPA1B, IREB2, C1GALT1, CXCL17, MGP, APC2, STX11, GIPC2, KCNK3, CCDC88A, CFAP97, CCN5, BBS9, PLAC1, DNAH17, FAM135B, PROB1, SCN10A, KLF8, FAM199X, MXRA8, RAB3IL1, LRP6, RAB7B, XKR6, PLEKHN1, PCM1, ADAMTS2, MAGT1, IZUMO4, MBD5, RBL2, SMC2, CLEC11A, CEP350, PNMA1, HIPK4, IKBIP, NCAM1, RNASE10, PTBP3, FAM13C, SLC8A1, WDR27, TLR1, FAM151B, EPB41L5, ARHGAP27, POU2F3, DYNC2H1, MPP7, ZBP1, MAP2, ARHGEF9, PID1, CDC27, CUL4B, TNR, IGIP, RGS8, GRK1, LUC7L3, OGT, BICC1, ZNF431, TBX18, IL18, LPCAT2, APOD, RSF1, TNRC6B, IL34, MT-ND6, COL20A1, LNPEP, PDS5B, ZFX, GP1BB, ARID4A, GCHFR, CASP14, TRPM6, ASPA, SLC6A7, GAS1, ISM1, SPIN4, ZKSCAN3, CD34, TMEM204, USP53, MT-ND4, PDZK1IP1, MFAP4, TRPM4, SYCP1, EGFLAM, DEPDC1, CBS, CCDC18, IFITM1, TLR7, STARD13, RCSD1, HLTF, MYBL1, KRT6A, MYORG, GSAP, CYB561, CAPS2, GPR50, ANXA6, FAM8A1, VGLL3, CCDC169, CCL17, ERBIN, RARRES2, ABHD14B, LLGL2, GGT5, CLDN2, ALDH4A1, ZUP1, TRIM23, GNG2, ODAD1, DDO, NOL4L, STXBP3, ZBTB41, CDH11, KIDINS220, HOOK3, RAB40B, POLK, KRT19, EFNB3, EFHC1, STAB2, TNNI3K, TRABD2B, XKRX, CERCAM, CRIP1, RBM4B, UBA6, CDKL2, SERPINB8, LRRC17, ACBD5, DACT1, ARHGAP28, ADAMTSL4, DMPK, MID2, SPACA6, FIGNL2, CACNB4, KISS1R, PRKAG3, NSRP1, LOX, RFX5, ZKSCAN8, SPEF1, ATP11C, ICAM5, SLC26A2, BOD1L1, KLF12, CLEC2D, DNAL1, NPAS4, DENND1B, RASGRF2, FCHO2, WASHC4, TNC, MBNL2, SLC27A3, FUBP1, DEK, FXYD1, PTK2B, CDH3, ELL2, SERPING1, CCL11, ABCC3, SUGCT, TGFB3, COL6A2, KCTD14, GRIN3B, FZD1, NLRP2, ZFPM2, RASGRP4, DZIP1, CX3CL1, CFAP69, TLE2, HSPB2, COL6A1, GPR156, UBTD2, GFRA1, SEC23A, CARD6, SLC17A9, PLAG1, MMRN2, MRGPRF, PPM1K, ETV1, FBN1, UPF2, TBX6, ADGRE5, XAF1, NOD1, TUT4, HDX, PNP, EHD3, LFNG, ISLR, MYLK, U2SURP, FNDC3A, SEPTIN1, GALNT9, RABGAP1L, ULBP1, B3GNT6, PLCD1, TUBB2A, LPAR4, SAA2, COPS2, PHF20L1, SPARCL1, COL1A2, FOXO6, IQANK1, SFXN4, ARMCX1, ORM1, UPF3B, LCA5L, MEF2A, DOP1B, PRR18, WNT2B, RC3H2, SMIM15, OLFML3, WNT4, MASTL, NUSAP1, ABCD1, ACADSB, UVSSA, WT1, ANKRD44, ROCK1, HOXD4, REV3L, HACL1, IDI1, PHYHIPL, FAM193B, MBLAC2, SEMA6C, MGST3, TEC, SRSF11, IRF7, CCDC82, SLC12A6, PODNL1, SNCG, ADAMTS15, PRSS27, MUC2, CPEB4, PPP1R42, CCNG1, TAF1, CARNS1, LDHD, TMEM236, HGF, SQLE, IDS, FZD2, SPOPL, FMN1, ADAMTS16, ALDH6A1, CFAP210, RELL2, PNPLA8, SMC5, REEP1, CCAR1, PLEKHF1, HOXA5, PCDHB11, STARD9, KAZALD1, SYAP1, ACTN3, GM2A, ZC4H2, PIK3C2A, PLEKHA4, MR1, SULF2, UBA7, MAST1, DIAPH2, CEACAM1, G2E3, NFAT5, ERICH3, COL5A3, SYNM, HYKK, NLRC4, AP5M1, IFITM5, COL17A1, ITGBL1, RGL1, COX20, LMBRD2, TUG1, ATP6V0A4, SPON2, CDKL5, CLK1, RUNX1T1, FAR1, NFKBIE, RSBN1L, YPEL3, GCC2, PDK2, SAMD9L, CCNG2, KCNK10, BMF, ARNT2, AKAP13, SCX, ATP13A3, GIPC3, PLSCR2, PDGFB, CCDC28B, IFITM2, STON2, PDGFRA, VPS13A, KRT83, BTD, GPHA2, LIPG, ASPN, ZNF292, WNT6, MKI67, DNAI4, GBP4, FUNDC1, CYP11B1, RSU1, DRC2, PLXNA4, AGO3, BBS1, RTP4, CLDN15, PLXNA2, GPER1, PPP1R3F, CFB, ZBTB20, RO60, CARF, PLEKHG4, TNNI3, DYRK1B, ABCB9, ZSCAN30, TNFRSF25, YPEL2, TGFBI, PPARGC1A, TCN2, SLURP1, HAUS3, COL5A1, TOB1, KRIT1, PTGER1, APH1B, MIS18BP1, PDE8B, AJM1, SEMA6D, LRRCC1, PGM2L1, ZDHHC20, H2BC12, TMEM232, HSF2BP, CDHR1, PGAP1, SLC12A5, VSIR, GPC6, TUBB2B, CLIP4, OSBPL8, UNC45B, CRYAB, FAM161A, SLC16A4, ADAMTS1, EFCAB3, ARHGAP29, CRIP2, TAOK1, LMO7, MAGI2, ARHGAP18, TBC1D8B, DLG2, HMGN5, WDR38, CHST12, SESN1, LGI4, GXYLT2, RECK, NDRG1, AIF1, BRCC3, JRKL, ABCG2, RANBP2, RRAS, KCNN3, FZD5, MOSPD2, SLC46A3, SEC14L5, EBF3, TRIM69, GDPD5, AMOT, GBP7, TDRKH, ADAMTS4, TOP2B, CXCL12, REXO2, ACLY, GNB4, IGF2, NOX4, VWA5A, STARD10, EIF4E3, MCF2L, AGT, IRS1, SETX, APC, NAALAD2, TCP11L2, DNAJC28, SPA17, PARP14, DISP2, PCDHB12, SHPRH, COL6A3, PCDHB14, ZEB1, CD2AP, PBX4, NTRK3, TMEM170B, SORBS2, ARHGAP42, KRCC1, AMT, TFPI2, GGN, CBLN3, PCMTD1, HPX, PRR22, AP1S2, GDPD3, FSTL1, ADAMTS12, EEA1, PLSCR4, ROR1, ETNK1, SAXO2, AGFG2, MAGED2, FAM169A, PPP4R3B, NIPAL1, ZNF260, TXNIP, DNHD1, FNDC1, NAA80, DNAI7, RASL12, TMEM38A, TMED5, ZMIZ1, CD160, EBF2, PAK3, TRPM7, MARCHF7, HTRA4, FOXS1, CNGA2, PRND, TRIM43, AHDC1, EDN2, FBXO30, TRIM17, PLXNB3, RIPPLY1, ZMAT1, H2AC18, SEMA3C, KBTBD8, TANK, RFTN2, CDH13, ACOT11, WNT9A, NEMF, MTURN, SLC35G2, OAZ3, MN1, SEZ6L2, AHNAK, TMC8, PELI3, COL9A3, SPNS3, SSC4D, COL6A5, NFIA, NHSL1, CASP8AP2, CD46, EAF2, PCDH18, ATAD2B, CEP290, P2RY6, TLN2, SLC5A5, CYGB, PIEZO2, VEGFD, RADIL, RB1CC1, SENP7, LCTL, CCDC183, PCDHGA4, CASP12, MGAM, DZANK1, FST, NR3C2, MAPKAPK3, SLC25A35, SNX13, FRAS1, ZFP62, ADRA2A, SH3PXD2A, CAVIN2, SARM1, SCFD1, VAX2, CAPRIN2, LRIF1, HID1, IFT74, SLC25A23, PI15, MT-ND5, LRRC56, ZMYM5, RINL, ANPEP, NID2, GBP6, DGKI, GAS6, HSPA12B, SPIB, PAXX, VILL, PCYT1B, GPR88, IGF1, IGLON5, MYSM1, TTBK2, MBNL1, RNASE4, C8G, ABLIM1, CHPT1, TLR3, VAMP2, SNED1, PCDHGA12, MARVELD1, HOXA2, MAP3K14, CALML4, NEK8, HSD11B1, MAPK12, PHF19, EHD2, SAMD10, ITGB4, FOXRED2, CHD9, CDC50A, OSR1, SEMA4G, DHCR7, CCPG1, VDR, MSMO1, RIGI, CAPNS2, TNFRSF9, RNASEL, MVK, RSRP1, MAP3K15, HMMR, CPAP, GBGT1, TRIQK, PCDHGA2, KMT2C, F8, RGS5, RNF207, ZFR2, RIF1, USP32, NRBP2, ZFHX3, CCDC30, PCDHA5, TAGLN3, SPATA33, RBM25, DNAAF3, MERTK, KIFC2, NOL3, IRAG1, CCDC39, GMFB, POSTN, PCDH19, RBM41, SYT13, CLDN9, SLC1A3, CCDC34, MTMR7, CMPK2, SH3D19, SLC66A3, KANK3, PCDHGA6, HHIPL2, CAPN5, CFAP251, GJB5, SP4, S100A5, TRIP11, COL5A2, PLAU, CCDC159, PTPN5, FKBP1B, OLR1, FRK, CDKN3, GLDC, SCD5, GPC4, TRERF1, TMTC3, RASL11B, TRIM21, SEMA3B, SYCE2, CSDC2, ALPK1, PKIA, TTC14, NACAD, ITGA1, RNPC3, STAG1, C3, ADAMTS9, SNX14, RBP1, CCSER2, HYCC2, PURA, OMD, HIC1, ACVRL1, FXYD3, CERS4, IDI2, CSRP1, THAP2, ARAP1, RASGRP3, ARVCF, ABLIM2, CRISPLD2, KCTD7, UTP14C, PTEN, TAS1R2, DEPP1, EML6, TET1, PELI2, DMXL1, DCLRE1C, NPFF, L3MBTL1, FDPS, TPR, MAML2, CAV2, SUSD2, FAM20A, NIPBL, LCORL, SCD, KLHL28, ARID3B, MICAL1, RASA1, ITM2B, GBP3, GPR39, CERT1, TUBA1A, H4C11, CACNA1G, SLC5A9, EPS8L2, CPXM1, H2BC9, RGS11, SMC3, PTMS, CEP112, B3GAT2, ECSCR, SPATA6, AGBL2, SH2D5, ORM2, KMT2E, OPN1SW, H1-3, PFKFB3, SEPTIN7, ZMYND15, AMN1, NEK10, CIB2, FAM124A, ADAMTSL2, ABCB11, COL1A1, H2BC21, PCDHGB6, SLC25A36, DCLK1, KLK14
